Paper: PMC5259852
Gene lists read by software from the paper's tables and supplementary files (Rummagene). Names were converted to human gene symbols, whatever the organism studied; row order is not kept.

Column: 12879_2017_2205_MOESM5_ESM.xlsx-Table_S3-Unnamed_1
Genes (72): CREB1, CD27, IFITM1, LTB, MAVS, XIAP, CD3E, ITPR3, SH2D1A, IKBKB, GNA11, ARHGEF18, TBX21, CCL5, FYN, TRAF3, PPP1R12A, IRF9, MAP3K2, GATA3, SPN, TAB1, NFAT5, LTBR, PPP2R5A, CSNK1G1, MMP9, JMJD6, MAPK12, ICOSLG, PRF1, ATM, ITPR2, ACTA2, IKBKE, IL12RB2, PRKD3, TRAF5, S100A8, CRK, RHOQ, PPP1R12B, MALT1, PRKCQ, FGF16, IFNG, LCK, STAT6, IRF1, MAP3K4, CXCR2, CD40LG, NFKB1, TOB1, ITGA6, ITGB7, DFFA, CREBBP, CCND2, PRKCE, CD8B, RHOF, JUN, ITPR1, TGFBR1, BCAR3, PLCG1, CCR3, KLRD1, GRAP2, HLA-DOB, CRKL

Column: 12879_2017_2205_MOESM5_ESM.xlsx-Table_S4-Unnamed_2
Genes (152): BIN1, IRF6, USP1, GATA4, PRAM1, F13A1, CD8B, SIRT1, KLRB1, SASH3, IL27RA, HP, CD40LG, ICOSLG, CCR6, IKBKB, NLK, CTSD, EPHB6, CREB1, H2AX, GATA3, DPP4, CLIC4, KCNJ15, NFAT5, MFNG, RASSF2, TBX21, BCL11B, TREML2, NFKB1, GRAP2, IRF4, PBX1, C1QA, ABCA1, GATA6, SATB1, BRCA2, DOCK3, PRKCQ, MMP9, CCND2, PLEC, SPN, IRF7, TRAF5, PKNOX2, SPIB, ANGPTL4, JUN, JMJD7, KDM5A, TGFBR2, IRF5, SOCS5, PLCG1, H2BC1, PRKCE, TGFBR3, CLEC4E, LTBR, HDC, ICAM2, PKNOX1, SNAI3, BIRC3, FPR1, LGMN, ATM, GATA5, RASGRP2, STAT6, DGKA, CD5, ITGA6, SERPINB9, CLEC4D, ELK4, TRAT1, RICTOR, NIPAL3, SOCS6, CD48, IRF3, LEF1, IL12RB2, KISS1R, BMAL1, RAPGEF6, ING1, TRAF3, LCK, MAVS, S100A9, ITGB7, GNA11, ABCD2, CHI3L1, SH2D1A, ANXA1, CXCR2, SATB2, RAPGEF2, JMJD6, MALT1, ITPKB, SH2D2A, IRF1, IRF2, CYP51A1, RASGRP4, SLC22A3, PRF1, SPNS2, CCR3, F2R, KALRN, DOCK2, C3, HSPH1, SOCS7, TES, S100A8, LTB, GDF11, TGFBR1, XIAP, IFNG, IRF8, CD27, ELANE, FYN, MSR1, CREBBP, C5AR1, DHCR7, CRKL, KCNA3, ARID4A, ARID4B, CD200R1, IFI30, PELI1, KMT2A, CD3E, ALOX5, FEN1, CCL5, FHIT, CXCR6

Column: 12879_2017_2205_MOESM1_ESM.docx-1-Gene_symbol
Genes (6): S100A8, CXCR2, CD40LG, PLCG1, IFITM1, IKBKE
